Paper: PMC3953115
Gene lists read by software from the paper's tables and supplementary files (Rummagene). Names were converted to human gene symbols, whatever the organism studied; row order is not kept.

Column: pone.0090524.s001.xlsx-Table_B-Gene_Symbol
Caption: histological subtype relative to the reference pool (Tables A, B, C and D in **Table S1**)  Differentially expressed genes in SCC and adenocarcinoma relative to the reference pool. T-test was performed with false discovery rate (FDR) control estimated using the single-step Bonferroni procedure. Genes that passed the t-test filter were subjected to a second filter. Only genes showing a 2-fold change were selected as differentially expressed.(XLSX)  Click here for additional data file
Genes (8): SLC13A5 NHLH2 RAPGEFL1 IL17C NPAS1 USP36 ABHD17B NPFFR1

Column: pone.0090524.s001.xlsx-Table_C-Gene_Symbol
Genes (119): S100A2 PIK3R3 S100A7 AP2M1 TENM2 H1-5 NTS MTCL1 KRT6A MPPED1 UBE2C KCNJ16 HMGCS1 DYNC1I1 MCM4 CLDN1 KRT75 CSTA SOHLH1 PTHLH DSG3 DEFB103A PIGX PERP LY6E KRT17 GPR87 PSMD2 KRT6C GJB2 EHF KRT15 DSC3 PAGE1 BST2 PTPRZ2 KRT6B H1-3 TBL1XR1 H4C4 NPY FABP5 MRPL21 VSNL1 TWF1 LY6D UBE2M NPY1R KRT14 SERPINB3 ZNF556 H4C13 SPRR2B HOXA9 TFAP2B CBX1 SOX2 UGT1A3 SULT1E1 POTEE KYNU LGALSL OXGR1 SLC25A39 SLC51A SPINK6 FGFBP1 HILPDA GAPDH CAPNS2 CALB1 ADH7 TP63 FABP7 SPIC SOST RHCG IFI44L PSMA7 POTEG SPINT1 PRKX MAGEF1 MUC20 GCLM DHCR7 H4C2 SPRR3 KRT5 KRT16 TSLP SERPINB5 MMP10 CHRNA3 AASS KCTD1 NPR3 MYB RCN2 TARP MAGEA4 PAGE5 IRAG2 TSPY1 DMRT2 SRD5A2 MCCC1 GAGE7 EIF2B5 EIF2AK2 RFC4 GJB6 GPC3 CES1 RASSF9 SERPINB4 TMPRSS11D MAGEA1 CRCT1

Column: pone.0090524.s002.doc-0-Gene
Caption: specificity values, although they were greater than 75% and 50% in all cases, respectively (**Table S2**)  The specificity and sensitivity of validated miRNAs in combination with their predicted mRNAs to discriminate between SCC and adenocarcinoma. Sensitivity measures the proportion of actual positives which are correctly identified and specificity measures the proportion of negatives which are correctly identified. The PPV describes the probability of having the condition given a positive screening test result in the analyzed population. The NPV describes the probability of not having the condition given a negative screening test result in the analyzed population.(DOC)  Click here for additional data file
Genes (9): CLDN3 ABCC3 ACSL5 TMEM45B CEACAM6 CGN MUC1 MLPH KRT6A
